Paper: PMC7596453
Source: Rummagene, which extracts columns of genes from supplementary tables. Genes are given as human symbols even where the study used another organism, and not in the table's order.

Column: Table_1.DOCX-0-gene
Caption: of HPV status identified by ISH or p16 testing, and there were few discrepancies (**Supplementary Figure 1**)  Click here for additional data file
Genes (104): ANGPTL2, APOBEC3C, APOBEC3G, AREG, AZGP1, BMP7, BRD8, C8G, CCL19, CCL20, CCL24, CCL5, CD19, CD3D, CD3E, CD40, CD74, CD79A, CD79B, CD8A, CD8B, CHGB, CLEC11A, CRABP2, CRIM1, CSF2, CX3CL1, CXCL10, CXCL13, CXCL14, CXCL17, CXCL5, CXCL9, CXCR3, DES, DUOX2, EDNRA, EPGN, EREG, F2R, F2RL1, FABP4, FABP5, FAM3B, GAST, GREM1, GZMB, HBEGF, HLA-DMB, HLA-DRB5, IDO1, IGF2, IL17RB, IL18, IL1A, IL1B, IL24, IL2RG, IL6, INHBA, INHBB, IRF1, LTB, LTBP1, MDK, MET, MUC4, NOS2, NPPC, NRG1, PDCD1, PDGFRB, PGLYRP4, PI3, PIK3R3, PLAU, PLTP, PRDX2, PRF1, PROCR, PTGDS, PTHLH, PTN, RBP7, RNASE7, S100A12, S100A7, S100A7A, SEMA3C, SEMA6A, SLURP1, SOCS1, TGFA, THBS1, TMSB15A, TNC, TNFRSF12A, TNFRSF13C, TNFRSF14, TYK2, VCAM1, VEGFC, WFDC2, ZAP70

Column: fgene-11-576566.nxml--Gene
Caption: poor outcomes, and INHBA and PIK3R3 were associated with favorable outcomes (Figure 6 and **Table 2**)  Characteristic and coefficients of risk model genesDKK1HBEGFRNASE7TNFRSF12AINHBAPIK3R3
Genes (6): DKK1, HBEGF, INHBA, PIK3R3, RNASE7, TNFRSF12A
